Paper: PMC9936828
Gene lists read by software from the paper's tables and supplementary files (Rummagene). Names were converted to human gene symbols, whatever the organism studied; row order is not kept.

Column: v1.xml-Table_1-Gene_Name
Genes (21): APC ATM BLM BRCA1 BRCA2 CHEK2 EPCAM ERCC2 ERCC3 FANCC FANCM MRE11 MUTYH NF1 PALB2 PPM1D PRSS1 RAD50 RAD51C RECQL RINT1
